Paper: PMC11382869
Source: Rummagene, which extracts columns of genes from supplementary tables. Genes are given as human symbols even where the study used another organism, and not in the table's order.

Column: APJCP-25-2147.nxml-Table_1-Gene_Symbol
Genes (71): ABCA3, ABCB10, ACACA, ACP6, ACVR2A, AKT3, ALDH4A1, ARFGEF2, ARHGAP10, ATAD3B, B4GALT2, BNC2, BRWD3, C3, CAMK2A, CAMSAP1, CDK6, CLTA, CRIM1, CYP24A1, DDX42, EIF3A, EIF3I, EPB41L2, ERBB2, ERBIN, FAM120A, FOXO3, FOXP1, FUT8, GLIS3, HIBADH, HIPK3, KLHL20, LAMP1, LDB2, LIFR, LRBA, MEMO1, MMP2, NFIX, P4HB, PCNX1, PDZD8, PKD2, POLA2, PRKCI, PRMT5, PTK2, PUM1, RAD23B, RNF121, RNF13, RUNX1, RUSC2, S100A2, SATB2, SCLT1, SFMBT2, SLC25A16, SLC26A7, TCAIM, TUT7, TWIST1, UGGT2, USP1, USP54, VDAC3, VPS35L, ZNF117, ZSWIM4
